Paper: PMC9492672 (part 17 of 35)
Gene lists read by software from the paper's tables and supplementary files (Rummagene). Names were converted to human gene symbols, whatever the organism studied; row order is not kept.

Column: 41467_2022_33140_MOESM5_ESM.xlsx-322320_3_data_set_6842449_rh6lh-AST_PG_m3
Caption: segregation, we identified pathways that are differentially weighted in each microglia subtype using gene module**2**  Supplementary Data 2
Genes (721): A1BG, ABCB10, ABCB8, ABCF1, ABHD1, ABHD10, ABHD12B, ABHD18, ABHD6, ABITRAM, ACAA1, ACAD9, ACADS, ACADVL, ACOT9, ACSM5, ACTR3B, ACTR5, ADAMTS12, ADAMTS16, ADAP2, ADPRS, AEBP1, AGMAT, AHSP, AKNA, ALDH1L2, ALDH3A1, ALDH5A1, ALDH8A1, ALG14, ALKBH6, ALKBH8, ALOX12, ALOX5AP, AMHR2, ANAPC5, ANKFY1, ANKRD16, ANKRD39, AP2S1, AP5M1, APBB3, APEH, APH1B, APOC2, APPBP2, ARFGAP3, ARFRP1, ARHGDIB, ARID3B, ARL5A, ARMC10, ARRDC5, ASB16, ASB7, ASS1, ATG13, ATG16L1, ATP6V0D1, ATP7A, ATP8B2, AXIN1, BAG4, BCL2L12, BCL7A, BDH1, BDH2, BICRAL, BIRC2, BLNK, BPGM, BRD7, BTG3, BUB1B, C1orf174, C21orf91, C3orf62, C5orf15, C5orf58, C6orf89, CA7, CACNA2D2, CADM3, CAGE1, CALU, CAND1, CARD6, CARS2, CATSPERG, CATSPERZ, CAV2, CAVIN2, CC2D1A, CCDC142, CCDC152, CCDC62, CCHCR1, CCNG1, CD2BP2, CD40, CD5, CDC123, CDKL1, CDKN1A, CEP152, CEP250, CEP41, CEP95, CFAP119, CFAP20, CFAP99, CHRNA5, CHURC1, CIBAR2, CILK1, CLCN6, CLDND2, CLEC3B, CNEP1R1, CNGB3, CNNM3, CNOT10, CNP, CNTNAP4, COG7, COL24A1, COL26A1, COL5A1, COL9A2, COPZ2, COQ9, CPD, CPSF3, CPSF7, CREBZF, CRLF3, CSNK2A2, CSRNP2, CTCF, CTPS1, CTSL, CTXN1, CUL4A, CUL9, CUX2, CYFIP1, CYP11A1, CYP1B1, CYP20A1, CYP2E1, DAP3, DBF4B, DBN1, DCAF4, DCAF7, DCTD, DDAH2, DDR2, DDRGK1, DDX31, DESI1, DHDDS, DHRS11, DHRS7B, DHX16, DHX58, DIAPH1, DIS3L, DLEC1, DLG4, DLK1, DNAJC25, DPH7, DPPA4, DPT, DPYSL5, DRC10, DRC2, DUS4L, DUSP12, E2F5, EAF1, EED, EEFSEC, EGF, EIF2AK2, ELK3, EMC3, EMP3, EP400, EPHB2, EPHX2, ERAP1, ERBB2, ERLIN2, ERMAP, EVC, EXOSC7, EXPH5, F2R, FAABTP, FAIM, FAM120C, FAM133B, FAM167A, FAM50B, FAM78B, FARSA, FBP1, FBXL22, FBXO33, FHDC1, FIBIN, FITM2, FKRP, FLCN, FLII, FOXF1, FOXRED1, FPGS, FRMD8, FSHR, FTSJ3, FUCA2, FXR2, FZD1, FZD7, G3BP2, GADD45A, GALNT3, GALT, GATAD2B, GBA1, GDPD5, GGA1, GGA2, GLB1, GLTP, GNGT1, GPANK1, GPR108, GPR155, GRTP1, GRXCR2, GSDMD, GSKIP, GUSB, HADH, HARBI1, HAT1, HAUS5, HEATR1, HEATR3, HEATR6, HELQ, HEMK2, HEY1, HK3, HKDC1, HMGB2, HMGCL, HMGCLL1, HOMER3, HOOK1, HOXA9, HR, HSH2D, HSPA1L, HSPB8, HYKK, IARS2, ID3, IDE, IFI6, IFIT2, IFT46, IFT52, IFT80, IHO1, IL15RA, IL1RAPL2, IL20RA, ILKAP, IMMT, IMP4, IMPACT, ING5, INKA1, INO80D, INTS14, INTS4, INTS6L, INTU, IP6K2, IPPK, IQANK1, IQUB, ITPA, IZUMO4, JHY, JPH1, KAT8, KCNAB1, KCNH2, KCNH8, KCTD15, KGD4, KIF17, KIFBP, KIN, KLHL21, KLHL27, KLK8, KRCC1, KRT26, L3MBTL1, LAMP1, LDLRAD1, LGALS8, LHCGR, LHX4, LINS1, LMAN2L, LNX1, LONRF1, LOXL1, LPCAT3, LRRC23, LSM2, LTBR, LY6E, LYRM2, M6PR, MAJIN, MALRD1, MAP4K2, MAPDA, MARVELD3, MBTPS1, MBTPS2, MCAT, MCOLN1, MECR, MFSD2A, MGAM, MGP, MINPP1, MLXIPL, MMAA, MMP15, MORN2, MPHOSPH8, MPST, MPV17, MRPL49, MRPS25, MRPS31, MSN, MSRB2, MTFR1, MTMR7, MTNAP1, MTUS2, MTX1, MUTYH, MX2, MYNN, MYO15A, NAA35, NACAD, NAE1, NCAPH, NCK1, NDFIP1, NDRG1, NDUFA9, NECAP2, NEK4, NEMF, NEMP1, NFATC4, NFKBIA, NFKBIB, NFYA, NHSL3, NIF3L1, NLRC5, NLRX1, NMB, NOL4L, NOL7, NOP56, NPPB, NPPC, NR0B1, NR1H4, NRBF2, NRBP1, NRG4, NSDHL, NSMCE4A, NSUN6, NT5C1A, NUBP1, NUCB2, NUDT5, NUP107, NVL, OAZ2, ODC1, ODR4, OPRM1, OXSR1, PABPC1L, PAFAH1B1, PALB2, PALM3, PAQR8, PARP16, PARP9, PBLD, PDCD11, PDE6D, PDIA3, PDZD7, PFDN1, PGBD1, PGD, PHACTR4, PHC1, PIGL, PIGP, PIK3CG, PIK3IP1, PITPNM3, PLA2G12A, PLA2G6, PLOD3, PLTP, PNPLA6, POGZ, POLD1, POLR1A, POLR2M, POLR3E, POLR3F, PPARD, PPEF1, PPIC, PPM1F, PPP1R14B, PPP1R37, PPP6C, PPWD1, PRDX1, PREPL, PRKD2, PRKRA, PRKRIP1, PRMT2, PRPF40B, PRPSAP1, PRR11, PRR3, PRSS53, PSAP, PSMA5, PSMD11, PSMF1, PSTPIP2, PTGES3, PTGS1, PTP4A3, PTS, PUS7L, PXT1, PYGO1, QRICH1, RAB35, RAB43, RAB7A, RAC2, RAD17, RAD52, RAE1, RAMP2, RAMP3, RARRES2, RASL11B, RBBP5, RBBP8, RBM19, RBM23, RBP4, RCN3, REDIC1, REPS2, REST, RETREG3, REXO2, REXO4, RFWD3, RGS17, RMND5B, RND2, RNF114, RNF168, RNF175, RNF2, RNF212, RNFT1, RPAP3, RPS21, RRP1B, RSBN1L, RSPO3, RUBCN, RWDD2B, RXYLT1, S100A1, SACK1A, SAP30BP, SAP30L, SBSPON, SCAP, SCARB1, SCCPDH, SCML2, SDF2, SDHA, SELENOM, SEMA4C, SERAC1, SERPINB1, SERPIND1, SF3B3, SFRP4, SFXN1, SGMS2, SGSM3, SH3GL1, SHANK1, SHE, SHISA3, SHISA6, SHLD1, SHLD2, SHPRH, SIDT1, SLC11A2, SLC16A1, SLC22A6, SLC25A11, SLC25A28, SLC2A7, SLC2A8, SLC35A2, SLC39A3, SLC43A3, SLC4A2, SLC66A3, SLC7A14, SLC7A6, SLC7A6OS, SLC8B1, SLCO5A1, SMARCAL1, SMYD5, SNAPC1, SNAPC4, SORCS1, SOX12, SP4, SPATA1, SPMIP6, SPMIP7, SPPL2A, SREK1IP1, SRSF10, SRSF5, SRSF7, SSBP1, STARD8, STIL, STK31, STN1, STPG4, SUMO2, SUPT16H, SURF4, SYCE1, SYNRG, TAF12, TAF4B, TAMM41, TAOK1, TBC1D10C, TBC1D2, TBC1D30, TBCB, TBCCD1, TBX6, TCEANC2, TCTA, TDP1, TDRD7, TERF1, TEX264, TGDS, TGFA, TGFB1, TGFBI, TGFBR1, TGS1, THUMPD2, THUMPD3, TIE1, TIMELESS, TLL2, TM9SF4, TMEM161A, TMEM176B, TMEM208, TMEM214, TMEM223, TMEM242, TMEM39A, TMEM64, TMEM89, TP53, TP53BP2, TRA2B, TRAFD1, TRAM2, TRAP1, TRIM25, TRIM4, TRIOBP, TRIP4, TRO, TRPC4AP, TRUB2, TSEN54, TSPAN12, TSPAN3, TTC31, TTC5, TTC9C, TTPAL, TXLNA, TXLNG, TXNRD2, TYSND1, UBA3, UBA7, UBAP1L, UBE3B, UBXN11, UBXN4, UBXN7, UNG, UPF3A, UPF3B, USP20, USP37, USP38, USP4, USP40, VAMP1, VDAC2, VEZF1, VLDLR, VPS9D1, WAPL, WASHC3, WBP4, WDR11, WDR25, WDR31, WDR44, WDR54, WDR73, WDR86, WDTC1, WHAMM, XPC, XPNPEP3, XYLB, XYLT2, ZBED8, ZCCHC17, ZFP30, ZFP82, ZFP90, ZFYVE27, ZMAT3, ZMPSTE24, ZNF224, ZNF225, ZNF251, ZNF256, ZNF354C, ZNF382, ZNF398, ZNF433, ZNF460, ZNF566, ZNF592, ZNF615, ZNF620, ZNF710, ZNF746, ZNF75A, ZNF76, ZNF764, ZNF766, ZNF823, ZRANB2, ZSCAN21, ZYX

Column: 41467_2022_33140_MOESM5_ESM.xlsx-322320_3_data_set_6842449_rh6lh-AST_PG_m4
Caption: segregation, we identified pathways that are differentially weighted in each microglia subtype using gene module**2**  Supplementary Data 2
Genes (694): AASS, ABCD4, ACACB, ACADM, ACAP1, ACBD5, ACBD7, ACO2, ACOX1, ACSBG1, ACSF2, ACSL6, ACTN4, ADA, ADAMTSL4, ADCY3, ADGB, AGAP1, AGFG2, AGO2, AIFM3, AKAP10, AKAP8, AKAP8L, AKT1, ALDH2, ALDH6A1, AMBRA1, AMMECR1L, AMN1, AMOTL1, ANKLE2, ANKRD11, ANKRD13A, ANKRD40, ANO8, ANXA6, AP2A2, AP4S1, ARAP1, ARHGAP23, ARHGAP39, ARHGAP4, ARHGEF10L, ARHGEF15, ARHGEF19, ARHGEF40, ARHGEF5, ARID1A, ARL8A, ARMC12, ARMC9, ARMH1, ARNT2, ARRB1, ARRDC3, ASCC1, ASH2L, ASMTL, ASPSCR1, ATF1, ATL3, ATP1B2, ATP9A, AXL, B3GALNT2, B3GAT1, BAZ1B, BBS7, BCL2L1, BCL7C, BCR, BLTP2, BORCS5, BPHL, BSG, BTN2A2, C10orf88, C12orf42, C19orf12, C19orf44, C2orf69, CABIN1, CACNG7, CADM4, CAMSAP1, CARF, CASKIN1, CASKIN2, CASP3, CASTOR2, CAT, CBFA2T2, CCDC15, CCDC157, CCDC158, CCDC175, CCDC88C, CCNG2, CCNI2, CCNT1, CCT6B, CD300A, CDAN1, CDC42BPB, CDC45, CDHR3, CEP104, CEP295, CEP89, CEP97, CERS4, CERT1, CFAP141, CFAP61, CFAP70, CHD8, CHERP, CHFR, CIP2A, CLCN7, CLEC17A, CLEC1A, CLIP1, CLIP2, CLOCK, CLTB, CNBD2, CNNM2, CNOT12, CNTFR, CNTRL, COA8, COL9A1, COPS3, COQ3, COQ4, COQ5, CORO1C, CORO2B, COTL1, CPT2, CRACD, CREB3L2, CRTC1, CSDC2, CSNK1G2, CSRP1, CTBP1, CTBP2, CTDSP2, CTDSPL2, CTSO, CUEDC1, DAW1, DAZAP1, DBT, DCAF1, DCP1A, DDB2, DDR1, DDX6, DDX60L, DENND2A, DGCR8, DGLUCY, DHRSX, DHTKD1, DHX30, DHX34, DHX37, DIP2A, DMPK, DNAH6, DNAJB12, DNAJC11, DNAJC27, DNM2, DNMT3A, DOT1L, DRC8, DSG2, DSG3, DSTYK, DTWD1, DTX1, DTX3, DYNC1LI2, DYNLT2, DZIP3, ECE1, ECHDC2, ECHDC3, EDA, EDC3, EEF2K, EFCAB11, EFCAB6, EFR3B, EHMT1, EIF2AK1, EIF3J, EIF4H, ELAVL3, EMP2, ENGASE, ENOSF1, EPHB4, EPN1, EPS15L1, ERGIC1, ETFDH, EVC2, EVI5L, EZH1, FADS1, FAM117A, FAM168A, FAM168B, FAM193A, FAM20B, FAXDC2, FBLIM1, FBXL14, FBXL18, FBXO16, FBXO21, FBXO36, FBXW4, FBXW8, FCSK, FGD3, FGGY, FKBP9, FLOT1, FLOT2, FLYWCH1, FNBP4, FNTA, FPGT, FXN, FZD6, GARRE1, GASK1A, GDPD2, GGT7, GID4, GIGYF1, GIT2, GJB1, GLRX, GLYR1, GMNN, GNL3L, GPCPD1, GPR156, GPSM1, GRAMD1A, GRID2IP, GRIK5, GRK4, GSR, GSTCD, GTF2IRD1, GTF3C2, GTPBP10, GYS1, HADHA, HDDC2, HEG1, HERC2, HIF3A, HIP1, HK2, HNRNPM, HNRNPUL1, HOGA1, HSD17B14, HTT, IFFO2, IFT25, IFT54, IGHMBP2, ILK, IMPA2, INSR, INTS12, INTS15, INTS3, IQCK, IRF2, ITFG2, ITGA7, ITPK1, IVD, JDP2, KANK2, KCNB1, KCTD10, KCTD2, KCTD20, KDM2A, KDM2B, KDM4B, KDM6A, KIAA1614, KIF3B, KIF3C, KLHDC4, KMT5B, KYAT1, LARP1, LCTL, LDHC, LETMD1, LHPP, LIN52, LIN54, LIN9, LIPA, LMTK1, LOXL3, LRIG2, LRRC41, LRRC4B, LRRC75A, LSM12, LURAP1, LZTR1, MACROD1, MAD1L1, MAMSTR, MAP2K7, MAP3K10, MAPK1, MAPK9, MAPT, MARK2, MCCC1, MCM6, MDH1B, MGRN1, MIGA2, MKNK1, MKNK2, MLLT6, MMD2, MOB1B, MOK, MORC3, MOV10, MPHOSPH9, MPP3, MRO, MROH1, MRPS23, MSH4, MSI1, MTA1, MTERF1, MTO1, MTOR, MTRR, MUC13, MYBPHL, MYLK3, MYO1C, NAB2, NBL1, NCOA6, NDOR1, NDST1, NDUFAF6, NECTIN4, NEK6, NELFB, NELFCD, NFATC1, NFIC, NFIX, NFRKB, NIPA2, NIPSNAP1, NIPSNAP3A, NKIRAS1, NMRK1, NOP2, NOTCH1, NOTCH3, NPEPPS, NPLOC4, NPRL3, NR4A1, NTSR2, NUP210, NUP93, NXN, NYNRIN, OAS2, ODF2L, OPTN, ORC3, OSBPL2, OSBPL5, OTUD5, P2RX4, P2RX7, P4HA2, P4HB, PAIP2B, PALM, PANK2, PARP14, PBXIP1, PCDHGA4, PDPK1, PECR, PEDS1, PEPD, PGAP2, PGS1, PHF12, PHF2, PHF20, PHF21B, PI16, PI4K2A, PI4KA, PI4KB, PIK3CD, PISD, PITPNA, PITRM1, PKD1, PLAAT1, PLAAT3, PLBD2, PLCB3, PLD3, PLEC, PLEKHA2, PLEKHM2, PLIN3, PLOD1, PM20D2, PMM1, PMP2, POLG, POMT1, POU3F2, POU6F1, PPARA, PPP1R12C, PPP1R13B, PPP1R13L, PPP2R1B, PPP2R2C, PPP2R5C, PPP6R2, PRELID3A, PRMT7, PRTFDC1, PRTG, PRUNE1, PRX, PTPA, PTPRS, PYGB, PYROXD2, RAB11FIP3, RAB36, RAB3D, RAB40B, RAB40C, RABEP2, RABL6, RAD51D, RAD9B, RADIL, RAMP1, RBL1, RBMS2, RERG, RFC5, RFX1, RFX2, RHBDD1, RHOA, RILPL1, RNASEH1, RNF135, RNF216, RNF4, RNF40, RNFT2, RPA1, RPH3AL, RPS6KA4, RUSC2, RUVBL2, RXRA, S100PBP, SAMD4B, SAP130, SARAF, SCD, SCGN, SCRN3, SDC4, SDS, SEC16A, SEC24A, SEMA4B, SEPSECS, SERP2, SETDB1, SEZ6, SF3A1, SFSWAP, SH3BGRL2, SH3BP2, SH3YL1, SHFL, SIN3A, SIRT2, SIRT5, SKI, SLA2, SLC16A6, SLC25A20, SLC25A29, SLC25A43, SLC2A10, SLC41A1, SLC43A2, SLC44A2, SLC45A4, SLC4A3, SLC5A2, SLC5A4, SLC9A8, SMARCA4, SMARCC2, SMG5, SMG6, SMIM7, SMOX, SMYD4, SNAP23, SNX15, SNX32, SOCS7, SORCS2, SP110, SPACDR, SPAG1, SPATA6, SPATS1, SPATS2, SPEN, SPIDR, SPSB1, SRD5A1, SSC5D, SSH1, ST3GAL5, STAT6, STK11, STK11IP, STK24, STK38, STK38L, STK40, STRADA, STX8, STYXL1, SUGP1, SZRD1, SZT2, TACC2, TADA2A, TAFA5, TAPBP, TAS1R2, TATDN3, TBC1D10A, TBC1D13, TBC1D22A, TBCD, TCEA3, TCHP, TCTN1, TECPR2, TET1, TFCP2L1, TFEB, TMC2, TMCO4, TMED8, TMEM106A, TMEM234, TMEM38A, TMEM38B, TMEM41B, TMEM63A, TMEM91, TMEM94, TMX2, TNPO2, TNRC18, TOM1L2, TOP3A, TPD52L2, TPST2, TRAF3, TRAPPC9, TRIM14, TRIM40, TRMO, TRPC1, TSC22D4, TSLIG3B, TSPAN33, TSPAN9, TTC39B, TTPA, UBAP2, UBE2D2, UBE2D4, UBE4A, UBN1, UBR4, UEVLD, UNC45A, URB1, USP10, USP54, VPS39, VPS51, VPS52, VPS53, WASF2, WBP1L, WDPCP, WDR19, WDR48, WDR59, WHR1, WIPI1, WNK4, XKR8, XPNPEP1, XPO1, XPO7, YAF2, YY1, ZBTB16, ZC3H4, ZC3H7B, ZDHHC5, ZER1, ZFP37, ZFX, ZGPAT, ZKSCAN5, ZMAT1, ZNF14, ZNF155, ZNF157, ZNF160, ZNF274, ZNF282, ZNF283, ZNF287, ZNF346, ZNF37A, ZNF394, ZNF395, ZNF41, ZNF423, ZNF426, ZNF44, ZNF442, ZNF500, ZNF517, ZNF543, ZNF564, ZNF621, ZNF625, ZNF692, ZNF791, ZNF853, ZSWIM3, ZSWIM8

Column: 41467_2022_33140_MOESM5_ESM.xlsx-322320_3_data_set_6842449_rh6lh-AST_PG_m5
Caption: segregation, we identified pathways that are differentially weighted in each microglia subtype using gene module**2**  Supplementary Data 2
Genes (675): AAGAB, AASDH, AATF, ABCA5, ABL1, ACIN1, ACSS3, ACTL6A, ADAM10, ADAR, ADCY9, ADGRL1, AEBP2, AFF4, AFG3L2, AGO1, AGO3, AHSG, AKAP9, ALG5, ALG6, ALG8, AMPD3, ANAPC10, ANGEL2, ANKMY2, ANKRD13C, ANKS1A, ANP32E, ANXA5, AP1AR, AP1G1, AP4E1, APOB, APTX, AQR, AREL1, ARFGEF2, ARGLU1, ARID4B, ARL13B, ARL6, ARNT, ASXL2, ATG4A, ATM, ATP6V0A2, ATP8B4, ATR, ATXN10, ATXN7L1, BBOF1, BBS4, BCAP29, BDP1, BOD1L1, BST1, BTBD7, BUD13, C11orf58, C15orf40, C5orf47, C9orf85, CAAP1, CAPN7, CAPZA1, CASC3, CATSPER3, CCAR1, CCDC102B, CCDC125, CCDC186, CCDC190, CCDC66, CCDC93, CCM2, CCNJ, CCNK, CCNT2, CDC16, CDC23, CDC27, CDK12, CDK13, CDKL3, CENPC, CEP162, CEP192, CEP44, CEP57, CEP70, CEP83, CETN3, CFDP1, CHD1, CHD6, CHM, CHP1, CHUK, CISD2, CKAP5, CLK1, CLPX, CMTR1, CNIH3, CNOT4, CNOT6, COG2, COG3, COPA, COPB1, COPS2, COPS4, COX15, COXFA4, CPNE3, CRAMP1, CRYBG3, CS, CSNK1D, CSNK1G1, CSTF3, CUL5, CYB5B, CYTH3, DAP, DARS1, DBR1, DCAF17, DCAF5, DCTN5, DDX17, DDX39B, DENND5A, DENND6A, DENR, DGKD, DHX35, DIP2C, DLST, DMXL1, DNHD1, DNM1L, DNMT1, DTNBP1, DUS2, DUSP11, EBAG9, ECI2, EDRF1, EEF1AKMT2, EIF2AK3, EIF3E, EIF4EBP2, ELF1, ELP1, EMC2, EML1, EMSY, EPRS1, ERI2, ERO1B, ESCO1, ESF1, ETFA, EVL, EWSR1, EYA3, FAM161A, FAM162A, FAM193B, FAM76A, FANCL, FANCM, FARP2, FASTKD1, FAXC, FBH1, FBXL20, FBXL5, FBXW2, FCHSD2, FGFR3, FHIP1B, FHIP2A, FKBP15, FKTN, FNIP1, FOXK2, FUBP3, FYTTD1, G3BP1, GAPVD1, GBA2, GCC2, GCLM, GDPD1, GEMIN5, GINS1, GLDC, GLMN, GNE, GNL2, GOLGB1, GOLM2, GPATCH2, GPATCH4, GPATCH8, GPR143, GPR161, GPR180, GRB10, GRID1, GTF2E1, GTF3C3, HACE1, HAUS6, HEATR5B, HECTD1, HECTD4, HERC5, HERPUD1, HMGN1, HMGXB3, HNRNPA2B1, HNRNPA3, HNRNPC, HNRNPD, HNRNPU, HP1BP3, HPS5, HSF2BP, HSPA4, HSPBP1, IDH3A, IFFO1, IFT122, ILRUN, INSYN1, INTS7, INTS8, IP6K1, IPMK, IRF9, ITGB3BP, JKAMP, JMJD7, KAT7, KATNAL1, KATNBL1, KATNIP, KCTD6, KDM3B, KDM4A, KHDC4, KHDRBS1, KIAA0753, KIF7, KLHDC1, KLHDC10, KLHL28, KMT2C, KMT2E, KPNA1, KPNA3, KYNU, L2HGDH, LARP4, LARS2, LEO1, LEPROT, LETM1, LONP2, LRCH3, LRRC40, LRRC69, LRRCC1, LSM14A, LTBP3, LUC7L, LYRM7, LYST, MACO1, MAN2A2, MAPKAP1, MARK3, MAST2, MAT2A, MBD5, MBTD1, MCCC2, MDN1, MED13, METAP1D, METTL6, MFSD8, MGA, MGME1, MICU1, MIER1, MIOS, MKKS, MNAT1, MPZL1, MRPS27, MRRF, MRS2, MRTFA, MSANTD2, MTHFD1, MTHFR, MTIF2, MTMR1, MTMR12, MTPAP, MTUS1, MYO19, N4BP2L1, N4BP2L2, NAA50, NAAA, NADK, NASP, NBR1, NCOA3, NCOA4, NDUFA10, NDUFAF5, NDUFS1, NDUFV2, NFAT5, NFE2L1, NFE2L2, NFXL1, NFYC, NHEJ1, NHLRC2, NMI, NMNAT1, NOL10, NRDC, NSD1, NSRP1, NTN4, NUDCD3, NUDT19, NUFIP2, NUMA1, NUP153, NUP54, ODF2, OGDH, OGT, ORC2, ORC4, OSBP, OSTM1, OTUD4, PAAF1, PACC1, PACRGL, PACS1, PAFAH2, PAK2, PARG, PARN, PARP11, PARP15, PARP4, PAXBP1, PBRM1, PCCB, PCID2, PCMTD1, PCMTD2, PDIA4, PDK2, PDPR, PDRG1, PDS5A, PDXK, PEX14, PGGT1B, PGK1, PHC3, PHF6, PIGU, PINX1, PIR, PKM, PLEKHM1, PLPP5, PLXNA1, PMM2, PNISR, PNN, PNPT1, POLG2, POLH, POLK, POLR1B, POLR2B, POLR3B, PPIL4, PPM1D, PPP2CA, PPP2R2D, PPP2R3C, PPP4R1, PRIM2, PRKAA2, PRKAR2A, PRKCI, PRKDC, PRP4K, PRPF3, PRPF39, PRR14L, PRRC2C, PSMG2, PSPC1, PTCD3, PUM3, PWWP2A, PYGL, QNG1, QRSL1, R3HDM2, RAB1A, RAB32, RAB3GAP2, RABEP1, RABGAP1, RAD18, RAD54L, RAD54L2, RASSF4, RB1CC1, RBCK1, RBL2, RBM17, RBM33, RBM39, RBM43, RBM5, RBM6, RCOR1, RECQL5, RHOBTB2, RHOT1, RMDN1, RMDN2, RMND1, RNF115, RNF14, RNF5, RNPC3, RPTOR, RRP8, RSPRY1, RSRP1, RTF2, RTN4IP1, RUFY1, RUFY2, RWDD4, SACM1L, SAMD8, SANBR, SBF1, SBF2, SCAF11, SCAMP1, SCFD2, SCMH1, SDCBP, SDHAF2, SDHB, SEC22A, SEC63, SEL1L, SELENOO, SENP2, SERBP1, SETD1B, SETD2, SETD5, SETMAR, SFPQ, SFT2D1, SIAE, SLC18B1, SLC19A2, SLC25A16, SLC25A17, SLC25A37, SLC29A2, SLC35A1, SLC35D1, SLC35E2B, SLC35F5, SLC38A6, SLC38A9, SLC39A9, SLC41A3, SLC46A3, SLC49A4, SLC9D1, SLK, SLTM, SMAD3, SMAD4, SMC1A, SNAPC3, SNRK, SNX14, SNX19, SOS1, SP3, SPATA7, SPG11, SPTAN1, SRBD1, SREK1, SRFBP1, SRPK1, SRSF11, SRSF6, SSU72, ST3GAL3, STAM2, STARD7, STARD9, STRN3, STT3A, STX12, STX16, SUMF1, SUPT6H, SUPV3L1, SUZ12, SYNGAP1, TAF15, TANK, TATDN1, TBC1D12, TBC1D14, TBC1D15, TBC1D9B, TBP, TEF, TERF2, TFB1M, TFB2M, TFDP1, THEM4, THOC5, TIMMDC1, TM7SF3, TMEM106B, TMEM181, TMEM245, TMEM62, TMEM87A, TNS2, TOGARAM1, TOR1AIP1, TP53BP1, TP53INP1, TP53INP2, TPP2, TPR, TRAPPC11, TRAPPC13, TRAT1, TRDMT1, TRIM36, TRIQK, TRMT13, TRMT61B, TRPM7, TSG101, TSGA10, TSLIG1, TTC23, TTC32, TTLL5, TUBE1, TUBGCP3, TUBGCP5, TUT4, TUT7, TXNDC16, TXNL1, TYW3, TYW5, UBA5, UBAC2, UBAP2L, UBE2G1, UBE2G2, UBE2K, UBE2Q2, UBE2R2, UBE2V2, UBN2, UBR1, UBR2, UCHL5, UFM1, UFSP2, ULK2, UNK, URGCP, UROS, USP14, USP28, USP34, USP36, USP8, USPL1, UTP18, UTP20, VAPA, VEGFD, VIRMA, VPS26C, VPS37A, VPS45, WDR76, WWC3, YIPF1, YWHAE, ZBTB1, ZBTB10, ZBTB24, ZBTB35, ZC3H13, ZC3HAV1L, ZC3HC1, ZCCHC4, ZDHHC18, ZFAT, ZFC3H1, ZFR, ZFYVE1, ZFYVE9, ZMYM1, ZNF106, ZNF175, ZNF207, ZNF219, ZNF227, ZNF234, ZNF268, ZNF273, ZNF337, ZNF354B, ZNF383, ZNF384, ZNF410, ZNF471, ZNF502, ZNF512, ZNF516, ZNF527, ZNF571, ZNF654, ZNRF1, ZRANB1, ZSCAN26, ZSWIM5, ZW10, ZXDC, ZZEF1

Column: 41467_2022_33140_MOESM5_ESM.xlsx-322320_3_data_set_6842449_rh6lh-AST_PG_m6
Caption: segregation, we identified pathways that are differentially weighted in each microglia subtype using gene module**2**  Supplementary Data 2
Genes (579): AADACL2, ACAP3, ACCS, ACER2, ACOX3, ACSM3, ACTG2, ADAT1, ADCK1, ADSL, AGBL2, AIMP2, AKAP19, AKR1A1, AMIGO2, AMT, ANKRD13B, ANKRD27, ANKRD66, ANP32A, ANP32B, AP3D1, AP4M1, ARHGAP1, ARHGAP22, ARHGAP8, ARID5B, ARPC1B, AS3MT, ASIC1, ASPHD1, ASPHD2, ATG4B, ATP8B1, ATXN2L, AZIN2, B3GAT3, B3GNT4, BAIAP2L2, BAMBI, BANF1, BAZ2A, BCL2L13, BCL9, BFAR, BICDL2, BLTP3A, BRAT1, BRCC3, BRIP1, BSDC1, BSPRY, BTBD16, BTN2A1, C1QTNF1, C4orf50, C5orf22, CA4, CA9, CACNG6, CALCOCO2, CARMIL2, CARMIL3, CASR, CCDC24, CCDC78, CCS, CD34, CD37, CD96, CDC34, CDK2AP2, CDK5RAP1, CDK5RAP3, CENATAC, CENPM, CEP135, CEP164, CERCAM, CFAP68, CHEK2, CHLSN, CHRNA3, CHTOP, CIB1, CIZ1, CLCN2, CNTNAP1, CNTNAP5, COLEC11, COMP, CPNE6, CPT1C, CRCP, CRHR2, CRK, CRNKL1, CRYBB1, CRYZL1, CTC1, CTCFL, CWF19L1, CWF19L2, CXCL16, CYP2F1, CYS1, DBNDD2, DCAF12, DCDC2, DCPS, DCT, DDI2, DEFB110, DENND10, DENND3, DHRS9, DMC1, DNAH1, DNAH10, DNAH8, DNAI2, DNAJC17, DOC2B, DPH1, DPP3, DPP9, DPY19L4, DTX2, DVL2, DZANK1, EARS2, EFTUD2, EHD2, EHMT2, EIF4ENIF1, EIF5A2, ELF2, ELP6, EME1, ENPP1, ENTREP2, EPDR1, EPSTI1, EXOSC5, F11, F7, FAM151A, FAM89A, FANCA, FASLG, FBXL19, FBXO28, FCN3, FDXR, FGF9, FHOD1, FLACC1, FN3KRP, FOSL2, FOXO6, FSIP1, FZR1, GALK1, GATA2, GCKR, GCN1, GDF10, GFPT1, GFRA3, GIP, GIPC2, GJC3, GLB1L2, GLE1, GM2A, GMEB1, GMIP, GNGT2, GNPTG, GPA33, GPN2, GPRC5D, GRHL1, GRHPR, GRM1, GSTK1, GTF2A1L, GTF2I, GUCD1, GZMB, HBQ1, HCK, HCRT, HDAC1, HDAC3, HDHD5, HEXD, HFE, HGSNAT, HLA-E, HM13, HNRNPH2, HOOK2, HOXC4, HPSE2, HRG, HSCB, HSF1, HSF4, HYCC2, IDH2, IDNK, IFNGR2, IFT27, IFT38, IGSF22, IKBKB, IKBKG, IL10RB, IL16, IL27RA, ILF3, IMPG2, INF2, INIP, INPP4B, INPP5B, INSIG2, INTS9, IPO9, IRF5, ITGA5, ITGA9, KCNH7, KCNJ6, KDM6B, KIAA0586, KIF26A, KLF11, KLF15, KLHDC2, KLK5, KLK6, KPNA6, LACTB, LDB3, LDLRAP1, LIAS, LIMK2, LMTK3, LMX1A, LPCAT2, LRRC38, LRRC66, LRRC75B, LSG1, LSM1, LTAP1, LTF, MAML1, MAN1B1, MANF, MAP3K9, MAP6, MAPK7, MASP2, MAU2, MBD3, MBD6, MCM3AP, MDC1, MED20, MEF2B, MEGF8, METTL16, METTL27, METTL8, MIB1, MILR1, MISP, MLIP, MLYCD, MMP14, MMP16, MMS19, MOCS1, MOGAT3, MORF4L1, MPEG1, MPND, MPPE1, MRFAP1L1, MRGPRF, MRPL54, MRPS18C, MSLN, MTBP, MTCH2, MTDH, MTFMT, MTMR11, MTRFR, MXRA5, MYBBP1A, MYDGF, MYH14, MYH15, MYOM1, MZF1, NARF, NAT14, NAT9, NCAPD2, NCKAP5L, NCOR1, NDUFAF7, NF2, NFATC2IP, NIBAN1, NIBAN2, NOM1, NOP53, NOVA2, NPEPL1, NPHS1, NPHS2, NPM2, NR1D1, NT5C3B, NUCB1, NUP37, NUP43, ODAD2, ODAD3, OGDHL, OSGEP, OTUD3, P3H4, PABPC1, PACS2, PACSIN2, PAH, PAN2, PAPPA, PCOLCE2, PDXDC1, PEMT, PEX11A, PEX16, PGPEP1, PHKA2, PHLDB3, PHYKPL, PIGB, PIGZ, PIN4, PITPNM1, PKMYT1, PLCG1, PLCZ1, PLK1, PLPP7, PMFBP1, PML, PNKP, PNPLA2, POLDIP2, POPDC1, PPARG, PPCDC, PPIB, PPIL2, PPP1R18, PPP1R35, PPP1R3B, PPP1R3E, PPP2R5B, PPP5C, PPT2, PQBP1, PRKACA, PRMT9, PROSER3, PRPF6, PRR12, PRR7, PRXL2C, PSKH1, PSMC1, PTK7, PTRH1, QTRT1, RACGAP1, RANBP10, RBIS, RBM20, RCC1L, REEP1, RFC1, RFESD, RHBDD3, RHBDL1, RHOD, RING1, RLIG1, RND3, RNF170, RNF20, ROBO3, RPA2, RPRD2, RRP15, RRP7A, RSAD1, RSPO4, RTBDN, RTKN, RTN1, RUSF1, SAFB, SAMD14, SAR1B, SART3, SAT1, SAXO4, SCGB3A1, SCLY, SCTR, SDSL, SELENBP1, SELENON, SERPINH1, SFRP1, SFXN4, SGSM2, SH2B3, SIRT3, SLC17A5, SLC25A23, SLC25A41, SLC26A11, SLC35H1, SLC38A10, SLC38A7, SLC68A1, SLC7A5, SLC7A8, SLC9A1, SLC9A2, SLCO4C1, SMAD7, SNAP29, SNAP47, SNRNP70, SNX21, SOX30, SP1, SP140, SPAM1, SPAST, SPDL1, SPOUT1, SPPL3, SPRED3, SQSTM1, SRP54, ST3GAL4, STAB1, STAMBP, STAT5B, STK10, STX5, STXBP2, SULT2A1, SVOPL, SYNJ2BP, TAF1B, TANGO6, TBC1D31, TCF3, TCP11L1, TECPR1, TEP1, TFCP2, THRAP3, TIMM22, TIMM50, TIPIN, TLL1, TLN1, TMBIM1, TMEM11, TMEM123, TMEM141, TMEM143, TMEM17, TMEM170A, TMEM231, TMEM255B, TMPRSS9, TNFRSF10B, TNFRSF25, TNIP1, TOE1, TOP3B, TPM4, TPMT, TRAF4, TRANK1, TRIM22, TRIM26, TRIM27, TRIM45, TRIM62, TRIM8, TRIP10, TRMT44, TRNAU1AP, TRPV1, TSNARE1, TSPAN15, TSR1, TSTD3P, TYMP, UBE2B, UBE2E1, UBE2L3, UPF2, URB2, USP13, USP45, VANGL2, VEZT, VGLL4, VIPAS39, VPS35L, VSTM2A, WARS1, WBP1, WDFY1, WDR5, WDR83, WFDC3, WIPI2, XKR4, XRCC1, XRRA1, YARS1, YBX1, YTHDC1, ZBTB25, ZBTB26, ZBTB45, ZBTB48, ZCCHC8, ZDHHC15, ZDHHC8, ZDHHC9, ZNF143, ZNF185, ZNF221, ZNF236, ZNF25, ZNF250, ZNF285, ZNF362, ZNF445, ZNF461, ZNF503, ZNF518A, ZNF529, ZNF570, ZNF652, ZNF74, ZNF789, ZNF805, ZNFX1, ZSCAN18, ZYG11B

Column: 41467_2022_33140_MOESM5_ESM.xlsx-322320_3_data_set_6842449_rh6lh-AST_PG_m7
Caption: segregation, we identified pathways that are differentially weighted in each microglia subtype using gene module**2**  Supplementary Data 2
Genes (592): A2M, AAMDC, ABCB5, ABCB7, ABCC6, ABHD16A, ABI3BP, ACAT1, ACBD3, ACOT13, ACOT8, ACOX2, ACP6, ACTN2, ADAM18, ADAMTS6, ADGRA2, ADI1, ADRB1, AGBL3, AGO4, AGTRAP, ALDH7A1, ALKBH1, ANAPC16, ANAPC4, ANGPTL3, ANKRD31, ANKRD42, ANKS3, ARFGAP1, ARG2, ASB18, ASF1B, ASTE1, ATAD5, ATAT1, ATG4D, ATP6V0B, ATP7B, B3GALT9, B9D2, BACE1, BAG2, BAG3, BARD1, BAZ1A, BCAR1, BCCIP, BCL2L11, BICC1, BRAP, BRCA1, BRD1, BRD8, BRWD3, C11orf65, C12orf56, C12orf57, C17orf78, C18orf63, C1QTNF7, C3, C6orf163, C9orf153, C9orf57, C9orf72, CA12, CA13, CA5B, CALB1, CAPN3, CAPN8, CATSPERT, CBX5, CCDC110, CCDC12, CCDC138, CCDC183, CCDC191, CCDC57, CCDC73, CCNC, CCNE2, CCNL2, CD80, CDK7, CDKN2C, CEACAM20, CENPE, CENPI, CENPU, CERS5, CES2, CFAP210, CFAP96, CHAC2, CHCHD6, CHRNA1, CIAO1, CIAO3, CIBAR1, CLDN2, CLHC1, CLK3, CLMP, CLN6, CLSPN, CNOT11, CNPY1, CNST, COG4, COL11A1, COL28A1, COL4A3, COL6A6, COQ8B, CPB2, CPVL, CR1L, CRABP1, CREB1, CSE1L, CTBS, CTSS, CYP27A1, CYP3A4, DARS2, DCAF10, DCP2, DDHD2, DDX21, DDX50, DEAF1, DEF6, DHX29, DHX33, DNAAF10, DNAAF11, DNAH2, DNAI1, DNAJC18, DNAJC2, DNTTIP2, DRC1, DRC11, DRC3, DRC9, DSCC1, DUSP16, DVL3, DYNC2LI1, EFS, EIF3I, EIF4B, EIF4E3, ELP3, EML5, ENTPD3, ERI3, ERLEC1, ESR1, ESYT1, ESYT2, ETFBKMT, EXD1, EXOSC8, EYS, F10, FAAH2, FABP6, FAM114A2, FAM149B1, FAM151B, FAM186A, FAM186B, FAM221B, FAM227B, FAM3B, FAM8A1, FBXL13, FBXL2, FBXO17, FCF1, FGD5, FHIP2B, FILIP1L, FIRRM, FMO5, FSD1, FSD2, GALK2, GALM, GBGT1, GIPR, GKAP1, GLB1L, GLIPR1L2, GLS2, GNAI3, GON4L, GPR137B, GPR149, GPR87, GRM6, GSS, GSTO2, GUCA1A, HACD1, HACD4, HADHB, HBZ, HHAT, HIRA, HLTF, HMGXB4, HOXA2, HSD11B1, HSDL1, HTR2B, HVCN1, HYI, IARS1, IFT140, IGSF6, IKZF3, IL18, IL6R, INSYN2A, IRX1, ITGA11, ITIH2, ITM2A, ITPR3, IWS1, JPH4, KATNA1, KBTBD12, KCMF1, KCTD18, KDELR3, KDSR, KIF1C, KLHL1, KLHL22, KLHL36, KLHL41, KLHL5, KLK4, KNG1, KRAS, KREMEN2, KRT10, KRT12, KRT20, KRT23, KRT39, LACTB2, LAMTOR5, LANCL2, LCA5L, LECT2, LENG8, LHFPL4, LIMA1, LIPE, LIX1L, LMAN1L, LRP2BP, LRRC19, LRRC34, LRRC39, LRRC9, LSM6, LVRN, MAP3K2, MARK4, MCEE, MCMDC2, ME3, MEIG1, METTL21A, MFSD1, MFSD6, MGST1, MIB2, MICALL2, MIGA1, MLH1, MMP12, MMP20, MMP27, MND1, MNMIP1, MNS1, MOB4, MPHOSPH10, MRNIP, MRPL19, MRPS35, MRTO4, MSR1, MSX2, MTCL1, MTF1, MTHFD2L, MVB12A, MX1, MYBPC1, MYCBPAP, MYH11, MYH6, MYH7B, MYL6B, MYL7, MYOCOS, MYOT, MYOZ2, N4BP1, NAA20, NAALAD2, NAB1, NAPEPLD, NAT10, NCBP2, NEDD9, NELFA, NFE2L3, NFU1, NIFK, NLRP1, NME9, NMUR2, NOC3L, NOD1, NOL9, NPAT, NPHP4, NQO2, NR2C2, NR6A1, NRBP2, NSUN2, NTS, NUDT13, NUDT15, NUDT6, NUDT9, NUMBL, NUP160, NUP205, NUP42, OGFRL1, OSMR, OTOF, OTP, OTULIN, PAMR1, PANK1, PARD6G, PCGF6, PDE6C, PEX1, PEX26, PEX7, PFN4, PGM5, PHF8, PHOX2A, PHYHD1, PIGF, PIK3C2A, PITPNM2, PIWIL2, PJVK, PKP3, PLCD1, PLCE1, PLIN1, PNOC, POFUT1, POLE2, POLR3D, POMT2, PPARGC1B, PPFIA3, PPL, PPP1R1C, PPP2R3A, PRC1, PRDM15, PRKCQ, PRKD3, PROS1, PRSS48, PRXL2A, PTH1R, PTH2R, PTPMT1, PTPN1, PTPN18, PTPN23, PTPN7, PTRH2, RAB8B, RAF1, RAPH1, RARG, RASA1, RASGRP2, RASSF5, RBM34, RBM41, RBM4B, RBP1, RCBTB2, REEP5, RELL1, RFTN1, RGS13, RGS18, RHOBTB1, RHOT2, RHPN1, RIBC1, RIGI, RIPK1, RNF10, RNF121, RNF122, RNF138, RNF212B, RNF213, RNF214, RNF32, RP9, RS1, RSPO2, RSU1, RTCA, RUNX2, SAAL1, SART1, SCNM1, SCPEP1, SCUBE3, SEC61A2, SENP1, SERHL2, SERPINA1, SH2D1B, SHOC1, SKA2, SKOR1, SLC16A4, SLC25A35, SLC28A1, SLC28A2, SLC2A2, SLC35F6, SLC36A4, SLC49A3, SLC7A9, SLC9B1, SLCO2A1, SPATA9, SPG21, SPI1, SPMIP11, SPMIP2, SPMIP4, SPNS2, SPRTN, SRSF12, SRSF4, SSNA1, ST6GAL1, ST6GALNAC2, STAP2, STAT2, STC2, STRADB, SUGCT, SUV39H2, SVEP1, SYCP2, SYMPK, SYN3, SYNC, SYNPO2L, SYPL2, TAF1D, TAF6L, TAFA4, TBK1, TBX20, TCFL5, TCP11L2, TEFM, TEX10, TFEC, TGFB1I1, THBS3, THOC1, TICRR, TIMM23, TK2, TLDC2, TM4SF20, TMED2, TMEM120A, TMEM14C, TMEM184C, TMEM209, TMEM213, TMEM220, TMEM63C, TMEM72, TMIE, TMLHE, TMOD1, TMUB2, TNFRSF11A, TOP6BL, TRAF3IP2, TRAF3IP3, TRAF5, TRHDE, TRIM37, TRIP11, TRMT10B, TRMT2B, TRPC5, TSEN2, TTC4, TTL, TTLL1, TXLNB, UBE3A, UBE3D, UBE4B, UBLCP1, UBTD1, UFD1, USE1, USP3, USP42, UTP25, VMAC, VPS13A, VPS4B, VSIG10, VXN, WBP2NL, WNT2B, WTIP, WWP1, WWP2, XIAP, XPO5, YES1, YPEL1, ZC3H3, ZCCHC14, ZFAND4, ZFYVE21, ZFYVE26, ZMAT5, ZMYND12, ZMYND19, ZNF101, ZNF133, ZNF2, ZNF235, ZNF3, ZNF335, ZNF416, ZNF43, ZNF496, ZNF540, ZNF565, ZNF574, ZNF585B, ZNF586, ZNF605, ZNF681, ZNF699, ZNF703, ZNF783, ZSCAN30, ZSWIM7, ZWILCH
